Gene lists read by software from the paper's tables and supplementary files (Rummagene). Names were converted to human gene symbols, whatever the organism studied; row order is not kept.

Genes (56): ACOT11, BATF2, BST2, CCNC, CTCFL, CXCL10, DCDC2, DMGDH, DTX3L, EPSTI1, FBN2, HELZ2, HERC5, HERC6, HJV, HTRA4, IFI27, IFI44, IFI44L, IFI6, IFIH1, IFIT1, IFIT2, IFIT3, IFITM1, IRF7, IRF9, ISG15, MVB12A, MX1, OAS1, OAS2, OAS3, OASL, PARP12, PARP14, PARP9, PLSCR1, RIGI, RNF103, RSAD2, RTP4, SAMD9, SAMD9L, SAMHD1, SP110, STAT1, SULT1C2, TIPARP, TLX2, TMPRSS3, TRANK1, TRIM22, USP18, XAF1, ZPLD1
Column: v1.xml-Table_1-Unnamed_0

Paper: PMC2820597
